Paper: PMC13804392
Source: Rummagene, which extracts columns of genes from supplementary tables. Genes are given as human symbols even where the study used another organism, and not in the table's order.

Column: v1.xml-Table_2-Gene
Genes (15): ARID1A APC CTNNB1 ERBB2 PIK3CA BRAF SOX9 SMAD4 FBXW7 GNAS AMER1 KRAS PTEN TP53 RNF43
